Paper: PMC6444021
Source: Rummagene, which extracts columns of genes from supplementary tables. Genes are given as human symbols even where the study used another organism, and not in the table's order.

Column: bonejointres-08-165.nxml--Gene_symbol
Caption: (B2M) gene as a reference gene.28 The primers for each gene are shown in **Table I**  Primers for each geneB2MCOL2A1ACANADAMTS-5MMP-13TIMP-1
Genes (6): ACAN, ADAMTS5, B2M, COL2A1, MMP13, TIMP1
